Paper: PMC3261085
Gene lists read by software from the paper's tables and supplementary files (Rummagene). Names were converted to human gene symbols, whatever the organism studied; row order is not kept.

Column: v1.xml-Table_2-Transcript
Genes (6): IL10, IL6, AGTR1, NOS1, TNF, NOS3
